Paper: PMC5819365
Gene lists read by software from the paper's tables and supplementary files (Rummagene). Names were converted to human gene symbols, whatever the organism studied; row order is not kept.

Column: v1.xml-Table_1-Defects_in_FA_Genes; v1.xml-Table_2-FA_Gene_Mutation
Genes (22): XRCC2 FANCB FANCM FANCG MAD2L2 ERCC4 BRIP1 FANCC SLX4 FANCF RAD51C FANCI FANCA RAD51 FANCE FANCL BRCA2 PALB2 RFWD3 UBE2T FANCD2 BRCA1
